Paper: PMC8933690 (part 2 of 2)
Gene lists read by software from the paper's tables and supplementary files (Rummagene). Names were converted to human gene symbols, whatever the organism studied; row order is not kept.

Column: mmc4.xlsx-rno-miR-493-5p-Ortholog_of_target_gene
Caption: Multimedia component 4
Genes (582): ADNP GPRIN3 BCL7A TNFSF11 DHX36 RNF181 FUBP1 PPP2R2C ZNF148 SNN ZFHX3 ANKRD28 HNRNPA0 PANK3 ETF1 BRD7 PUM2 GRID2 POU3F1 FZD5 PHAF1 CREB1 CISD3 NUDT4 SETD1A RAB3C ARHGAP44 NOL7 PPP1R16B VPS13D SDC2 WWC1 RAB10 GDF5 ENAH XKR4 KLF7 SCAMP5 PDPK1 MCTP1 VTI1B SP3 ZNF384 USP32 FLRT2 IRX3 BICDL1 NPAS3 TNRC6B SCRN1 ZFAND5 DDX3X RAP1GAP EYA4 HHIP MSH6 SPRYD3 ADAMTSL1 TOP2B TMTC1 CLASP1 CLSTN1 SIPA1L3 DGKI DGKD TLK1 GPR63 DMD NFKBIA MFSD6 ABTB2 ERN1 SEC62 PDE4D FXR1 DNAJC21 KCNJ3 RBIS HMGCS1 RAB11FIP4 TSLIG2 LARP4 GATA2 NUDCD1 DSC3 CHMP1B POLH BBX PHF20L1 ZNF516 LRRC8C GABRA1 TMEM151B KLF3 TOX3 CCDC85C PTCH1 ZBTB20 LRRTM3 GCA SEC63 FBRSL1 FOSL2 DIP2A TEX30 PREX1 AFF4 GLG1 DNAJC14 DRC5 SV2C MAP3K2 SH2B3 GLIS1 SHC3 SCN1A ANKRD52 HS3ST3B1 CYFIP1 IFRD1 ZBTB11 ZMIZ2 SPICE1 DUSP6 SLC22A23 MADD HEMGN MBNL3 GPR37L1 PARD6B SPRED2 CELF2 MBD2 AHDC1 HECW2 UBE2F ZMYND19 LRIG1 ATP5MK RASAL2 WNT5A TFR2 STRN RUNX1T1 TAOK3 CALB1 VASH2 PURB TGFBRAP1 FRMPD3 DKK2 THAP11 CAMK2N1 UBE2Q1 MEF2C NAALADL2 CCNT2 SCAMP2 ROCK1 UBE3A FLT3LG PIGV DNM1L SPEN SRSF1 HTR2A PPTC7 CDH11 WDR33 OTUB1 ZNF638 RPE MARK4 SEPTIN7 XPO7 SH2D3C FUT9 DCLRE1C MED1 AKT3 ITGA10 AFF3 ZNF641 BSN LSAMP PCNX1 SOX1 CUL3 FGF19 DCUN1D3 CTNND2 TBC1D30 DAB1 CDK12 TBX15 SYNE1 CARM1 ATAD2 PPM1A ESRRG NDST1 CTDSPL2 LRWD1 ZNF385B KCNJ6 RAB5C MED13 DLG2 PHF2 ARHGAP5 INSR PDS5A LYSMD3 NEO1 SIN3A TRHDE KDM6A GABRA5 REEP1 PPP3CA FBXL3 DIP2C SPNS2 BNC2 GSKIP SEMA5A SCRIB GRAMD1B SUFU DACH1 GNB1 SERTM1 ORC4 PAPLN BHLHE41 MLLT10 SACK1B SFXN5 HIPK1 NIPBL GRM5 GPX8 CCNG2 HMG20A SNX9 TSPAN3 SVEP1 BAZ2A RBBP5 MGAT3 NDRG4 ANO4 HELZ GPC4 LRP12 BCL2L11 SLC6A17 CXXC4 DYRK4 CPNE3 PRPF38B ZNRF3 BTG1 PAIP1 SLC6A6 UNC5C SUGT1 SMG1 MTDH MFN1 SRSF3 PDGFC EOMES MAP2K6 VAMP2 GPSM1 KPNA4 TLE4 POU4F1 LTBP3 ANKRD50 FBXO33 NFATC2 SNRPB2 LZTS2 CXADR ZNF532 FZD4 PBX3 EXPH5 CSNK1A1 PPP2R5D SERPINH1 EIF4B CSRNP3 NAB1 CDC73 SRPX NSG2 AKAP1 GTF2IRD1 PPP2R5C ORMDL2 ARHGAP12 WDR43 EPHA7 MARCKS MAP7 GOLGA1 RASGRP1 NAV2 ZIC2 FBXW11 REPS2 ETV3 KDM5B HSPA12A RDX FTO SCYL1 KIF1B MBNL2 CENATAC C19orf44 GOLM2 PIMREG TRAM2 ADGRL3 MYT1L NOL4L DAAM2 PIK3R1 FBXO21 STK4 TBC1D4 NRK ADAM23 CDH2 GRIN3A KCNIP4 PIKFYVE HIVEP2 ZNF800 TXNDC17 DNAJA2 ATF7IP XYLT1 PRUNE1 PARP8 FBRS DNAJC13 ESRP2 ZNF281 YY1 NUDT17 TBC1D10B ACAP2 FOXJ3 CRISPLD2 STT3B IGSF10 USP6NL DLL1 RXRA NRG2 BASP1 ZFX L1CAM GDNF ADARB2 RALGPS1 METTL8 IGSF9B FBXO9 PRR12 ENTREP2 CPLX2 ITGB1 BAZ1B ABR FAM76B RBM12 UCK2 PITPNM3 MAML3 SERTAD2 RAB2A PHF12 BCOR AGO1 MEX3A LPCAT1 PAG1 METTL21A FNIP1 SLF2 PPP1R2 AXIN1 MYCBP2 RIMS3 GIT1 DAB2IP EGFR TM9SF3 NCOA1 HP1BP3 APOC2 ARID1B SETD1B MEMO1 AAR2 MAPK1 AP3S1 NCAPH SRSF11 EIF5B SPIRE2 HIVEP3 MTREX ASXL2 RPS6KA5 FOXO3 MAP1B NEGR1 XPO4 HNRNPA3 OVOL1 SAT1 SF3B3 NSL1 KDELR2 NADK SP1 KIF2A MAP3K1 JAK2 AGFG1 IPO7 BRD10 YARS2 CKS2 PSD2 HERPUD2 KCNJ10 TCF21 SEL1L DCUN1D1 SRPK2 SAMD14 TMEM106B TCF4 ACTR10 CITED2 SSBP2 GAS1 TCF7L2 RASL11B OSBPL6 VPS54 FBXO32 SP4 STX16 ZNF185 UNC5D EFNA3 C2CD4A GDF6 JAG2 ANP32B STIM2 VANGL2 MBD5 MARK1 GABRB1 APOC4 NLGN1 PBX1 TTC7B TSPOAP1 TANC2 SETD9 BTAF1 COL8A1 TMPO ATAD2B NLGN3 IL1A CLPX ING1 CTNND1 RYBP TOGARAM1 CHSY3 ARIH1 ASB7 SLC25A26 SERTAD4 RGS17 PRDM13 MED26 LMBR1 CYRIB SLC71A1 NDNF UBE2V2 STAM CAMK4 CCDC93 SYNE2 ZNF706 PFN2 KAT6A ATG2B GAD1 RASD1 B3GAT2 ARFGEF1 TMEM178B MED13L FGF7 PCDH18 CCDC138 NRXN3 TMEM170B ZBTB16 ZNF831 TRPS1 PLCE1 PLPP1 HIC2 SALL1 NR2C2 CNNM2 TSC22D2 CTTNBP2NL SRGAP1 NMT1 GRIN2A USP14 SMC6 TTN CADM2 TMEM184A VGLL4 KCTD15 BACE1 FERMT2 UBE2G1 ATP2A2 COBLL1 ETV5 ANKRD17 CYFIP2 EIF4E PPP1R10 HMGCR EXT1 APOO C11orf87 PGRMC2 PSMD11 SUSD6 PPP3CB PDHX PRDM12 CREBBP ATXN2 LIMCH1 SLC37A2 ANKRD12 PURG AK5 JAKMIP2 EMSY GBF1 SRSF10 FMNL2 CSPP1 SBNO1 ENTPD6 ANGEL2 SLC8A1

Column: mmc4.xlsx-rno-miR-1b-Ortholog_of_target_gene
Caption: Multimedia component 4
Genes (97): JUND SLC39A9 ZFP36L1 VAMP4 C2orf68 PTPN4 MPP7 SMAD9 DNAJC13 HIVEP2 FAM91A1 SLITRK2 CRIM1 ATP6V1A YWHAQ NDRG3 PLXNA4 SLC44A2 GPRIN3 MEIS1 CASK PIRT UHMK1 BCL2L2 ARF4 HIVEP3 RIT2 ARCN1 PARVA NFATC2 SLC8A1 UTRN CEP15 CD2AP H3-3B CBX6 SLC24A4 ASXL3 ELOVL6 FUBP1 PRKCI ATP6AP2 SFXN5 SRGAP2 FERRY3 ANKRD13C SMIM14 ASPH LCOR SASH1 JCAD NEXMIF GCLC AP1S1 HNRNPK KIRREL1 ABCB7 ATXN1L UBR5 FNDC3A PLA2G4A MIER1 LPAR5 RIMOC1 CLOCK ZNF597 BCLAF3 ALKAL2 RSF1 TFE3 RFX3 MGAT4A PTPRA ANKIB1 SLC31A1 MECOM CREBL2 MCTP1 MYO1E ELOF1 FN1 TAGLN2 RABGAP1L SLC35B4 TRHDE MAPKBP1 GOLPH3 MATR3 ARID2 LRATD1 TTPAL BDNF KCND3 ZFP36L2 PDIK1L MON2 NFATC3

Column: mmc4.xlsx-rno-miR-3068-5p-Ortholog_of_target_gene
Caption: Multimedia component 4
Genes (2331): IL25 ASTN1 FOXH1 RIOX2 SLC39A13 PEAR1 PARD6B CNTNAP3B EIF3F RHOF DOK1 AGO3 DUOX2 GPRIN1 MEPCE BRCA1 DNAJC25 ABCG8 PPP1R1C ADAM10 SCN5A NUP58 STRN CHDH RNASEH2C EN2 MARCHF8 GPR15 MAML3 HCN1 CPS1 C15orf40 C1QTNF5 KBTBD12 CNTNAP2 DMRT3 B3GAT2 PON3 SALL2 NR2C2 VDAC3 CCDC88A PPP2CA BMP3 TTPAL IKZF1 RNF43 HECTD3 BCL2 ITPKB HNRNPA1 SPRED1 SS18L1 FERRY3 CFAP100 GREB1 STIMATE SLC25A11 ZNF689 DCAF16 POU6F2 OPHN1 LAMP1 SUSD5 APBA2 GLUL SAP30L SYT6 NGFR ERGIC2 KIF26B MAP2K6 HSD11B1 NFKBID SLC10A1 COG8 SLC1A5 CYFIP1 ABTB3 IL16 RAB7A GRIK4 SERPINA9 KLF16 LMF2 SLC6A16 C15orf61 BCL7A VSNL1 AKAP6 MSX1 TRAF3 NETO1 SPTBN4 N4BP1 NEK6 ZDHHC9 NIPBL ATP11C ZNF24 SCAI RASSF5 CERS5 CS DENND2D TSKU RASSF2 CCT4 TIMP2 FAM204A ATP9A RTTN RGP1 PHYHIPL POGK CTBS ADO AAK1 ARMCX3 GAL3ST3 IFI16 AGO4 ARHGAP39 ADGRL2 BCL9L HMGCL C3orf52 XPO4 KDR DDIAS GPR173 CCR6 HRK POLR3E TNNC2 NFASC CYTH1 TECPR2 MEIS1 BLCAP KPNA4 TCF21 XXYLT1 ELF3 ASB15 SAMHD1 UBE2F CAVIN2 FOXK2 KLF13 ADD2 HS6ST3 ZNRF3 TNIP3 CELF5 ONECUT2 CHRNA5 SLC5A12 ARHGAP36 DDR2 SLC16A7 CDH5 IL12RB1 TASOR2 FXYD3 MXD4 ANKRD22 EPGN DPYSL3 GIGYF2 OIP5 TMEM179 SPRR2B ARHGEF4 NARS1 CAVIN1 FIP1L1 IGFBP5 ABHD13 THNSL1 ARL8B PCLO CAMKK1 SLC22A1 IVL HERC1 NFIL3 TMEM217 C9orf72 AHCTF1 TTLL7 ZKSCAN3 SLC25A41 AGPAT1 SP140L SLC25A36 PRRG4 FERMT2 PRX MYLK2 PSME3 DBH TLN1 DSCAM ZNF451 NR1I3 UBALD1 P2RY1 BCL2L10 YY1 PIGP IGF2BP2 SEMA3D RO60 LETMD1 SNX2 KIAA1549L MPZL1 VEZT SLC35D3 NHLRC2 UBLCP1 ZNF512B EGLN3 STON1 MSRB2 ZC3H10 TSPAN17 SIAE TACC1 ZNF354C WNT2 KCNG1 TENT4B LIMA1 PLCXD3 ZNF654 MCCC2 DLAT HIRIP3 SEMA3C GAPT SLC24A4 AR ERN1 MRPS28 HMOX2 ITPR3 SLC35F6 EFCAB10 C3orf18 APOBEC2 SERPINB1 APOBEC4 ITGAL KRAS BMP2K GPR143 SCN3A TSPAN9 ITPR1 FSD1L OIT3 KCNJ14 PIP5K1B AVPR1A GXYLT1 CDH11 KLK4 ZBTB21 LPAR2 SENP2 HDAC4 TDRD1 TBX6 ACP1 FAM241A SPAST SNX12 MLH3 ATP11A SSPN ABL2 BMPR1A RAB2A NKD1 SLC25A26 TMED5 TBPL1 IL6ST GHSR MEF2C DAD1 EEPD1 KATNAL1 ZNF618 SMIM17 MED20 AKR1C3 KRTAP1-1 ADGRG5 MT-ND5 KLK10 MAP3K3 MYL6B CLTCL1 KCNE4 CELF2 ECPAS FGFR4 CHURC1 PADI2 ZNF664 SORD ANKRD63 EXOSC6 FAM76B DDR1 DNMT3A TSLIG3B POLR2M CYRIB ARL2BP RAE1 DCUN1D1 BDH2 AKAP10 PURG MYADM XRN1 RHOBTB1 NFIA ZBTB44 TMEM200A B3GLCT GNB2 COL4A4 DNAJB12 MRS2 ACTR2 SLC29A4 MPP2 KLHL5 ATP2A3 TCAF1 AP3M1 ATXN3 CEP83 RS1 ESRRG ZNF703 ZNF582 NR4A2 DAAM2 IGFBP3 GRHPR FOXK1 SLC12A4 SLC20A2 ZFAND4 FZD3 GNG10 NUCB1 G6PC3 FBXL17 CTXN1 MLLT1 IER5 TLL2 MTUS1 AVL9 TCF7L1 EPHX1 VEGFC UBE2D4 CALN1 GAS7 SH3PXD2A VAT1 ARID5B RFWD3 EPM2AIP1 FAM43B DOK6 MLLT3 ZNF704 C1QTNF7 CACNA1D CEP170 ANKRD6 NLRC3 NEK10 IKZF4 TRIQK SUB1 PDE11A BCL9 TRIM67 LIMCH1 HSPB6 CLDN19 CEMIP2 SERGEF FAM234A WDR70 KRTAP10-9 DNAAF8 PAGR1 CHRFAM7A ZDHHC3 PLCE1 IFFO2 SLC66A3 MIPOL1 TMEM214 ATP6V0D1 CALML4 GPR37L1 COL1A1 LRRC8B SPTLC3 SLC4A8 ABCC5 TXNRD1 PIP4K2A ADARB2 FAM76A CLOCK MMP16 LMBR1 GZMK PCMTD2 C1QTNF12 EMILIN2 ACTB THAP2 CCNDBP1 MASP1 ANO7 KLHL20 DBNDD1 SMAD3 SMCHD1 ALDOA MTUS2 CIDEB DAB2 RAB8A MAVS PNP KCNJ6 RAD54L2 RARRES2 LRRC15 UBTD2 TBX5 IKBKG ARHGEF18 NKAIN1 PMPCB MELTF BEST4 SRR FAM184B DENND1C SLC22A2 PGM2L1 TMEM253 SCO1 CFAP184 TTC17 DIXDC1 MYOCD AKAP19 CTDSPL2 FAM107A PKP2 RABGAP1L SOX4 PPT1 RDX URM1 SH2D2A AKIRIN1 VGLL2 HOXC5 ARHGAP29 CTNNB1 PSMB2 PDGFRA GCC2 NPR3 PIAS4 DENND10 UBN2 TMEM268 STOX1 C11orf68 DDHD2 POMC TFAP2C BEAN1 SPOUT1 FOXN3 DSTYK MOB3C TFCP2 RAB3C C1orf21 ZNF281 MIGA2 C17orf107 NRG2 IGSF6 PKDREJ GBP2 RND3 CLSTN1 PDF ATP5F1E FRMD8 IPO5 SLC38A9 TLL1 H6PD CABLES1 PPP2R5E RUFY4 LSAMP ATP13A2 ST8SIA4 EPB41L5 SH3BGRL MBOAT1 ZBTB34 ADGRA2 MEAF6 BACE1 CASP5 SLC7A2 TESK2 TUBD1 ACSBG1 ENTPD7 TMOD2 PRKRIP1 PEX26 SARM1 SYCP2 CAMK2D TMEM141 GNG4 PAFAH1B1 TMEM50B CD177 ELMO1 CUX2 ANKRD23 MFRP ARHGEF17 ACTR1A RBM26 PLD5 STRIP1 BHLHA15 PDE7A ANKRD52 THSD4 TMEM267 GPR156 ROR1 PPIL2 BCAT2 TMEM86A SNX10 PTPRC DLG1 ZFAND1 NAT16 FOXF1 PCMTD1 BMP10 NPY2R EOGT GARIN3 DPY19L3 ACSM4 GCDH C2orf72 UBD TMEM239 CAMK2B MMP2 PPARG PSMB11 RCSD1 TUSC1 CPTP TMEM229A MRPL3 ZNF134 RASAL1 IMPDH1 ERCC6 SLC35G1 LMAN1 TAF1 KDM2A CENPK STAU1 CSGALNACT2 BAMBI ENO1 PIK3AP1 PIGA PCTP ABCB1 CRYBG3 CBX8 IMPG1 CDH18 DUSP22 C9 CTBP2 CCDC93 NHSL2 RENBP IQSEC3 NFAT5 KIF11 CCDC177 MYO5B HMGCLL1 KCTD15 ELL ZC3H6 TMEM106B LIPH TCN2 BTG2 TMEM51 WNT8B CCL7 PAN3 ZBED4 SPNS2 SOCS1 ID4 BICD1 ACVR1B CDC20B CKAP2L TAB3 RAVER2 EXOC5 NTNG2 DLGAP3 NLRP1 STIM2 FIG4 THRB TPD52 SMCR8 PDLIM7 KIAA0319 PTCD2 PRKCI FMN1 BACH2 FGF10 VOPP1 MED28 PRMT7 UBE2H MTCH1 ACE2 KMT5B PDS5B ADCYAP1R1 RGMA ARGFX SMURF1 CLMN MRAS RNF38 CAMKV PAOX PRKCB DCC STK32A SHE CLU LIN28A SHISA6 SEC14L3 KPNA5 TP73 SCPEP1 VNN1 PAIP2B SLC41A1 ATP11B HOXC13 EYA4 MADD TMEM121B ARHGAP26 ST8SIA1 PHETA1 PPP1R15B DACT2 PHF3 PELI2 VPS52 NCOA5 ATG4D LRRC55 HMX3 GNPTG TRAM2 PIK3R1 SELENOI ZNF286A GRAP2 ZBTB18 ATF2 MEDAG LRRC14 FAM221B NCOA1 KSR1 CARD14 ARAF PRTFDC1 IPO11 AJUBA FZD5 RBP4 XKR4 CPM CHTF8 C8orf82 GIPC3 LAD1 ANKH LYN GPRC5B PAPPA CHMP2A HS3ST1 FAM163A ZNF420 NAA15 MARF1 TIMP3 MGAT2 ASB6 SLC71A1 LDLRAD3 RETSAT SPRED2 COL6A6 ALX4 DUSP7 ACSL3 PRDM1 DTL DEUP1 RPS20 MYO1D TMCO4 NUDCD3 SLC25A34 KYNU GADD45GIP1 SPRR3 SLC9A7 KIF3B TMEM59L STAU2 DNAJC10 CREG1 CLSTN2 GPLD1 KCNJ3 MBOAT2 ENDOV UNC5A ITGA2B ICAM5 MS4A1 NKX2-1 VANGL2 CCR7 GLYCTK PLA2R1 DCLK1 FBXO42 NRCAM SAR1B FAM171A1 LAMP5 IGLON5 LGI1 ARX UBE2QL1 HCCS SH3BP4 MGAT4C WDFY1 AVIL LDHD SOWAHB HAPLN1 INHBC RAB11FIP5 TTC7A KLHL22 PPM1A SHISA7 ZKSCAN2 CHMP7 DNAJC27 GJB4 CD47 PCDH18 MFAP5 ZMPSTE24 MPZ RWDD2A RRP12 UBR2 EDN1 DIPK1A MSI2 NID2 YAP1 TIGD4 SLC14A2 SLC26A6 G2E3 VAPA RBP2 GGA3 KCNMB3 GLP1R HIBCH WIPI2 FYCO1 GPR135 ZBED3 ENTPD5 OARD1 GRM6 ATG7 ARL5A DNAJC25-GNG10 GLOD5 RFK NCBP3 ATP2B3 MBNL3 TYW2 CABYR LHX4 NT5C2 ADAMTSL3 LENG8 SNX11 NDRG3 EPG5 YKT6 PLS1 HTR4 ZNF462 KCNMB2 SLAIN2 TGFBR3 RFX3 ABHD15 ARHGEF7 SIM2 GFRA1 SLFNL1 MEF2A TPD52L1 PDK3 TMEM164 ONECUT1 ANKRD28 PXMP4 NACC2 CBLN2 NT5C1B RNF217 FZD4 ENG SEC63 MID2 IRX6 DPM1 FAM216B KIF3C SIM1 OR51E2 IFIT2 BNC2 PLXNA4 PALM2AKAP2 MPZL2 GCFC2 RORA RRAGC MUC13 TRPV6 CYP4B1 RHPN2 ACTR8 CCN2 CDPF1 SLC7A14 RAB22A MTG2 ESPNL ACACB MAL2 ATP1B2 HMX1 SEMA6C PCNP AQP3 FAM43A ZNF831 DPAGT1 MRPL43 PARPBP HPGD PAK3 CLASP2 POP4 NEB WDHD1 CALCOCO1 FAM8A1 LDLRAD2 NDUFB9 NABP1 TAF3 NEDD4L P2RX7 MARK4 DGKB RTN4 TLCD3A GRAP ENTPD6 CAMK2G SRPRA AKR1C4 TTC9 KCNA2 HIF1A PAX5 MKLN1 HBS1L ERGIC1 SEMA4A TMEM63C HMBOX1 ARHGAP19 TMEM26 C16orf89 SEMA4G ITGA2 GABRA4 UCP2 ABI2 CYP1B1 RPS6KA4 SMNDC1 HMCN2 CNGA3 ESRP1 SENP8 NLGN1 CCNO OSM COLEC10 ATP6V1H SLC26A1 APOLD1 RSPO3 AKAIN1 ATP6V1C2 YTHDF1 MMRN1 CADM1 ELOVL3 INPP5B NUDT2 MAPRE1 PIP4K2B CNTF SLC36A4 GARRE1 XKR7 ESRRA FBXL7 FAM53B ITPRIPL1 NRK PTPN4 CLTC PHACTR1 B3GNT5 MRRF SCAF8 GLIPR1 TCERG1L CCDC12 SLA2 C1QTNF1 HMG20A GOSR1 SH3GLB1 EIF1AX SP4 GSTM5 DDX46 PITPNC1 DDX6 KCNS2 OTX2 MTHFD1 GNA11 TMEM201 SRC KRT222 INPP4A TRIAP1 MIPEP PDHB FOXP1 SYNDIG1 MOSMO ZNF488 LDLRAD4 GRIN1 PAQR3 ZNF805 ATP8A1 KRTAP10-2 PIAS3 EDA2R EIF2S1 ARSI PPIF RABL3 ELF4 FAM171B CFAP52 NAALADL2 MT-ATP6 EPSTI1 HOXD9 LRRTM2 GPR63 TRPM3 ARL5C STK38L PPP2R2A DENND2C MAD2L2 C6orf89 MAF NEURL4 GABRB1 ULK1 NKIRAS2 OCLN SURF4 HDX ZBTB20 MYC TNNI2 PITRM1 IGDCC3 CNGB1 DUSP16 RORB FEV SNTB1 ZNF830 SGPL1 ATCAY LRRC73 RNASE7 SYN3 PTPN1 KDM5A C1orf116 ADAT2 PUM3 TRIM58 BAIAP3 ARHGAP25 CAMK1D PPP1R3G SETBP1 MRPL17 EHD4 LRRC3 CNTN5 DNAJC6 LAX1 ZNF804B THPO RPS24 MCC TMEM87A DPF2 IKZF3 CANX WSB2 EML5 RHBDD1 EDAR ATL3 RRP8 SOCS4 OSTN GALNT15 MAP3K2 C5orf22 MTTP NTNG1 HCRTR1 BNC1 SLC7A6 NDST3 CRB1 DGCR6L RIMS4 WDR48 ALG14 ADAM23 SOS1 DSP ACAA2 NFIB LRFN3 SRSF1 SNX18 STK36 CTNNA3 RGS7BP BHLHA9 TNS3 KHNYN FYTTD1 WNT2B BEND6 PURA MFSD11 NECTIN4 ARHGEF3 IVD SHTN1 SIX1 SBF2 SYTL5 RB1CC1 ELOA CARNMT1 FBXO10 WASHC5 MXD1 SPTB PIGM SYT14 ECHDC1 PTGR3 C19orf67 LY6G5C YWHAQ BEST1 PTAFR SLC44A1 TG MEST NASP MKRN1 GRIN2B AFAP1 B3GALNT2 BCL2L14 MSL1 GNG3 WARS2 FOXO1 PSTPIP1 S1PR3 NKAP HIVEP3 IL17RE BEX3 PHIP SNX3 SFXN5 ERO1A MICAL2 CYP8B1 ZBTB8A CRB3 ALG10B DACT1 TRAP1 FBXO27 ABCB7 STRA6 KIF3A SULF1 CASK GREM2 ACSL6 ZC3H14 LARGE1 DOCK3 ZFP36L1 HOXB13 CNGB3 SLC22A14 HOXD11 XPO7 PON1 GUCY1B1 CIBAR1 AHNAK SMLR1 NOL4L DSC1 GOLPH3L AIRIM PCDH17 CD93 SLC25A51 BRD7 FZD1 HMGA2 RHOBTB2 VPS4B SLBP LYPD3 MAP3K12 SLAMF6 KLHDC7A LHX6 PHGDH GJB2 ACSM2B ARID4A PLXDC2 AHCYL2 PADI3 PLEKHO1 LHFPL3 RASA2 GPR37 DNAJC5G CCBE1 MDM4 EPHA1 TRAF6 VSTM2L GMIP RAB37 TUBA1B CEP57L1 PABPC5 F5 RBM28 GARIN1A MAU2 FLRT2 C14orf180 IFNAR2 DIABLO PYHIN1 RRAD NUSAP1 HIPK2 CLGN NIPAL1 SPRR2A OSBPL2 CNTNAP3 DOCK8 PTPN3 STX17 ARL14EPL DCTN5 RSF1 DPY19L4 PGM2 TMEM231 ACP3 SOX1 TPRG1 DYNC1I2 TGFA CCDC9B ELK4 TRANK1 PTAR1 KCNA1 ARHGAP32 STXBP6 APOO DRD2 KCNN3 NDN PCGF3 ERBIN GDE1 SOX11 ZSCAN22 SZRD1 COQ10B GAREM1 COL22A1 SEMA6A CARF PRKCA MEOX1 MAP9 PID1 NF1 PRR14L PACS2 CORO1C HNRNPA0 IKZF2 CFAP92 FAM89A ZIC2 ECHDC2 HACD1 PMEPA1 FADS2 ADPRH PPP2R2D MEIS2 TCP11X1 SSUH2 HHEX SEPTIN5 AQP9 FRMD4B TSPAN14 CYSLTR2 WRN EFNA5 GRHL2 SNAI2 CCN4 GUCY1A2 SDF2 TMEM123 TMPRSS12 ADAMTS9 DMPK TRHDE KRTAP10-10 MCUB ISCA2 VAMP2 RBBP5 GRB2 PAMR1 ZNF225 CYYR1 PPTC7 SENP5 DDI2 CRKL TRIM37 NLGN2 NEURL1 ELMOD3 RBM12 NBL1 ANP32E CHD5 AQP1 CD36 ZFHX2 CEP128 ABCG5 PAPSS2 GPR83 SND1 KRTAP12-2 BCORL1 ONECUT3 CA5B ANKRD49 PLCB1 SRI EXTL1 SVIP PEX19 KAT5 PAF1 NKX3-1 MLEC PSAPL1 CDX1 EFHD2 ARL5B MICOS10 SPRED3 CHRNA7 PAK6 TNFRSF25 DSG2 SNX27 NSD3 MDFIC INPPL1 ITGA11 PRR5L POU4F1 BET1L CSF3R SLF1 NRAS ANKRD50 HOXD4 IDS IL1RN KDM5B INAFM1 BOC PDE1B KLK9 ABHD2 CLDN18 TRAPPC9 ZNF324 PARP11 TNFSF15 PTCHD4 RFX2 KCNB1 SNX1 CLIP3 ETV3 EFCAB14 KNDC1 VSTM2A WDR19 OPTC MICU3 FCAMR SH3TC2 KLHL3 DLL4 TNFSF4 BMPR2 TMEM245 CNOT6L GRIPAP1 MEIS3 OSTF1 SGIP1 MTHFD2 FAM177A1 EGR2 NEMP2 SOWAHC XPOT ZNF385B MID1 UBXN7 PLEKHM3 FMNL2 SNX13 VPS13A SELPLG KRT24 STING1 TBC1D23 ZKSCAN1 ATF6 SRXN1 SLC18B1 RBM15B MCM3AP EIF5A2 HPCAL4 RUNX1 MFAP4 CCL22 HIF1AN KCNQ5 SPAG1 NLN AGR2 PNMA8B CCDC91 GIT1 VAMP4 MOK GPER1 LUC7L MICAL3 SELENOP AMT MIER1 SLC35B4 POC1B-GALNT4 KRTAP6-2 GDAP1L1 KCTD21 DGKH ADGRL3 GPR12 XIAP VPS26A IGF2 AGRN CCNP PRLR BBS4 PSRC1 EPHA6 WASF2 SMC1A KREMEN1 HLCS NEGR1 NAA11 ALPK3 CTNNBL1 CABP5 NXPH1 SAMD12 DLGAP2 DTNA PEX5L DBNL POT1 IRAK2 NCKAP1 SRSF10 NHERF2 MSRB3 TGOLN2 COCH TPRA1 IL36G PTGER2 SLC25A35 ICAM4 SFRP1 BPNT1 CTNNBIP1 NFAM1 REM2 MED11 GPR183 KLF12 SLC7A11 DENND4A KCNJ15 ZIK1 AFF2 IGF2BP1 GPC4 SRGAP3 TCP11X2 PPEF1 USP2 FOXN2 PKN2 SMYD5 PLEKHG4 KPNA6 CLEC16A LRIG3 USF3 AP3S1 CALU GABPB1 HMMR SLC35A5 ZNF862 SFXN2 MDGA2 HIPK3 RAB31 RALGAPB HAPLN4 ABCA3 CYLC2 PROSER1 TMEM178B KLHL36 SIKE1 DYRK1A FOXO6 KIAA1549 MMP8 RUNX1T1 DHRS3 VLDLR CORO2A FBXO32 FAM168A PSIP1 ZFP41 RICTOR LYZ LGALS3BP CLYBL TNFSF18 BCAT1 DIO2 ADGRG6 LIX1L TAF9B MAN1A2 PTPRS SH3BP5L CXXC5 DCAF8 TPM4 PPFIA1 STMP1 CELF1 BACH1 TAB2 RFX6 MIER3 BMERB1 SEL1L CCDC85C A1CF WDR77 GPRASP3 TRIB3 TAFA5 ZFYVE9 SLC35D1 DEPDC5 MN1 USP44 FRRS1L ATP1B4 RPS6KL1 RNF144B ZFHX3 ELOVL6 FRMPD4 IFT38 ZNF25 BRPF1 SLC9A9 ZBTB46 TMED8 DYRK1B LRRC38 ZNF496 MFF KCNJ11 TRIM68 ACOT12 TRPV3 STARD5 MDGA1 IL11RA LGI2 TMEM229B RASEF GRK6 ZFP91 KCNMB1 CSGALNACT1 NUP98 EDEM3 DELE1 AKTIP ARK2C MAP7D2 SEPTIN7 DCUN1D4 TXNIP FOSL2 PCDHB2 ABCA13 SEPTIN8 FREM2 CBLN4 OLFML3 TRIM5 NDUFA10 MCF2L PCYT1B LIPG PDPR EYA3 HEPHL1 ITGA4 ARHGEF5 DGKI FUT9 IGF2BP3 PSPH LMCD1 PBX3 POLK GATC DENND6B ANKRD33B MTCH2 MYO5A KLHL28 SCN9A IGF1R GPC5 FAM107B WDR7 CFAP418 SATB1 CRTAP METTL8 TP53INP2 SLC6A12 SOX17 PLET1 MARVELD3 PIK3R2 RGMB NHEJ1 SLC7A1 GATA4 CNR1 ENAH ITGBL1 MOB3B DUOXA1 LRRN3 EXOC7 PICALM VPS9D1 CXCL10 KCNE3 PCDH10 CLIC6 SLC17A9 KRT77 NUFIP2 TRPC5 RALGAPA2 USP6NL AVPI1 GRN CARHSP1 SCCPDH BMF LCMT2 OPRK1 PRDM6 RNF44 CHCHD5 RBFOX2 ZCCHC17 PLAA GRIA2 BDP1 FAM20B DCTN4 SLC22A23 SHLD1 ISLR LRRC39 S100A10 TMEM209 PLA2G2F NR3C1 SFT2D2 PTBP3 KCNJ12 PPM1E NPC1 SMG6 UBA6 EIF3G PLEKHA2 CPEB4 CCND1 BRF1 STOML3 SPOPL MFAP3L HAUS7 PNPLA2 ALG13 CACNB2 IGSF9B MYH10 SLC26A9 VGLL3 AJAP1 TXLNA FIZ1 MCTP2 ATXN2 MEGF11 GALNTL6 KCTD13 CCDC97 PXDC1 HES2 BZW1 HDDC2 CYBRD1 ZFY CSTPP1 ZNF292 ZNF335 CFAP97 PATL2 L1CAM POLR3H MICOS10-NBL1 LFNG GOSR2 TNR CLP1 LCP2 TPI1 FAM217B TF CACNG7 ZNF592 DAG1 SDK2 ASAP1 ZNF322 HLF ANKRA2 MFSD6 EMCN SLC1A2 NUP37 CCDC172 SRPK1 TAOK1 AMER2 DCAF15 LRRC40 ACSS3 ESR1 NEO1 SLCO3A1 UNC5C BICC1 ANGEL2 CDH16 HOXA5 CCPG1 USP13 RPS6KA2 PLEKHF2 TUBB1 HLX EXOC6B ST8SIA2 GBA1 ARFGEF3 SP9 NCAM2 TCP11L2 SMG1 IYD TSPYL4 OGA RPRD2 NCOA7 CCDC25 ZNF470 ERAL1 CPB2 ATE1 PRDM5 GPR34 FANCD2 COL19A1 PURB CPE SMG7 TAF12 GJB6 PCIF1 B3GNT6 ZFAND3 DIRAS2 SAR1A TIGD5 COX20 FAM149B1 PTEN SOX10 PSD2 SPTLC2 NT5C1B-RDH14 HEG1 ABCF3 MCEMP1 BMP5 PDE7B KDM5C CHRNA3 KCNC2 SYT2 GNAT1 MCTS1 TOX3 PPRC1 ABHD17B NCOA3 CDO1 CRACD FSTL4 NCOA2 HMGN3 FMN2 USP3 SOCS5 FAT4 FOXD3 CITED2 ZNF276 CDH7 DNAJC18 MBNL2 MYO1E NPTX1 ROBO1 GSX1 CILK1 CEP135 CDYL2 CNP MCM10 SYNCRIP PEG10 FGF18 ANKRD45 EDEM1 ZNF667 NFATC4 GAN TMEM125 NPAS3 HIF3A SUV39H1 SSR1 STYX KGD4 WDR3 FSD2 CEACAM1 GREB1L CCNJ LIF MYO19 BTBD7 ELP4 CHMP1B TECPR1 EHD1 HEXIM1 ARHGAP33 MTCL3 ZFX WARS1 TREML1 MOB1A FUT7 AKR1B1 PDZD11 ISCA1 SFMBT1 TSNAXIP1 SMUG1 ZSCAN20 BNIP3 STARD4 YIF1B SLC66A1 MNMIP1 TSLIG2 POU2F1 ERC2 PLAAT5 GMEB1 BCL6B PRELP SLC24A3 PMAIP1 TANC1 NOD2 KRR1 IL10RB KLHL14 PCF11 DPY19L1 AMMECR1 NDOR1 IER5L PAWR HNRNPU SLC6A6 SOCS7 SUFU LYNX1 KIF1B GALNT4 DPP4 WDFY2 NUP155 HAS3 CDX2 FTMT KIAA1614 PIAS2 CCL24 SLC1A1 CPSF6 ZNF148 MTA3 FAM167A GDAP1 APOOL CILP2 ZMYND11 GPR174 IFI44 SLC39A7 R3HCC1L PCNX1 PSMA5 ZNF609 MBNL1 UNG TAPT1 CYP27B1 YME1L1 NOVA2 SLC30A6 PCSK2 DOCK7 GPATCH8 ITPRIP AHNAK2 CCDC163 FTO GAGE1 FGG KIF6 LSP1 SLC6A20 HCFC2 NEK7 MUCL3 USP31 SPAG16 SH2D4A CACNG2 NCMAP AFDN TIMP4 KLF7 DTX2 ETV1 SDR39U1 TXNDC9 LRRK2 SRRM4 EHF GPRIN3 TMEM181 KIAA0513 FGFR1 GCOM1 USP14 FABP6 PAX8 DERL2 SLC24A2 CPLX2 CMTM4 WDR26 NXT2 SEC22A CPNE8 BSN SLC30A4 RASGRF2 CCDC181 SENP1 VKORC1L1 PABIR2 RAB3GAP2 SEC24A VTA1 RNF180 ETNK1 ZBTB25 EIF3J VPS13B ZNF143 PTPRF DEPTOR MORC2 ERCC6L2 DDHD1 RALGPS1 SKOR1 CALCR SSTR2 MTIF2 GRIK3 SEPTIN3 NAA38 OS9 OSBPL9 ADAMTSL1 SP3 CLVS2 CLIC5 CSRNP3 ZNRF2 MYO18B FCRL6 TMEM233 SGMS2 GGT5 BCL2L2 TSHZ2 NAV1 ARHGAP24 BLOC1S6 RUNX3 UNC119B CHST3 ATP2B2 SNTB2 PROX1 ITGB6 SPRR1A PIMREG UBAP2 HECW2 GCLM MFHAS1 TRAF3IP3 ADAT1 PLEKHA7 FGF17 IL22 ABCC12 EPHA4 RPRD1A CCDC59 RANBP2 NHP2 TRNP1 CERS6 SPIRE1 PHKA2 IL17D RNLS NDNF PSMC5 ADAMTS17 HYCC2 CIAO1 ST6GAL2 IRX4 NDFIP2 TMED7 LNX1 GPR20 ITCH SPATS2L VPS13D XDH ACSM2A ZAP70 TMED7-TICAM2 U2SURP CNTN2 GNG2 SLC5A9 GPR158 PIK3CA ALG6 APP PPP3R2 ELP6 LYSMD4 ANK1 ROBO2 LBX2 PNMA3 TDRD15 ZNF853 MACROD2 COL24A1 BMP2 CUL5 THOC5 CCDC117 GPRC5A SCARB2 MAPDA ZBTB37 CYFIP2 SCN4B ZDHHC14 RSPO4 RSPO1 COA4 ORMDL2 DLG2 VSX2 SLC6A19 SUPT20H BACE2 SUMO1 PCSK9 PPP1R3B CDH19 DCAF7 PCDH7 FHIP2B PDLIM5 EMB PRND PDE4D PADI1 KIFBP RASAL2 PPP4R2 FLRT1 OR9Q1 KAT2A SLC25A53 TMEM132B LCP1 GRIN2A CADM2 CDK9 RNF169 ST6GALNAC5 SH3RF3 SORT1 VASH1 ATG2A GLI2 RABIF PHF14 EXT1 SAXO2 RGS4 GPRASP2 TTC29 KRTAP5-5 VPS39 H2AC6 ZMYM3 TMTC3 PITPNM2 DCUN1D5 DERL3 LRRFIP2 FGF7 ZNF629 MYH9 MKNK2 E2F2 MYH14 PIK3CG FBXO47 RNF223 ITGA1 PPP6C THTPA PLXNA1 TCF4 SENP3 IMMT FBXO41 ADAMTS5 WIPF3 RAPGEF5 PRICKLE2 ZBTB8B MARCHF4 TM9SF4 COL4A1 RSBN1 SCTR RB1 C16orf54 CACNA1E CNIH1 PCGF6 JADE2 RGCC KSR2 PKIA SCRG1 ITGB8 POLR3G TVP23B NPTXR GABRB3

Column: mmc4.xlsx-rno-miR-34c-5p-Ortholog_of_target_gene
Caption: Multimedia component 4
Genes (21): KCTD16 ZDHHC17 SNX12 TMEM200B SHANK3 FGD6 ANK3 PTCHD1 NTN1 MCFD2 SCN2B HCN3 RELN PARP8 JADE2 RRAS2 LGI1 RTN4RL1 BNC2 MDM4 RNF152

Column: mmc4.xlsx-rno-miR-34a-5p-Ortholog_of_target_gene
Caption: Multimedia component 4
Genes (134): TSPAN18 LZTS3 WNT1 RRAGC PCDH1 LONRF3 TMEM184B ZNF207 KLHDC8A ADD2 SIDT1 FAHD2A SLC6A17 MINAR1 SIDT2 NAA50 PLA2G15 IKZF1 RAI14 B4GALT2 NECTIN1 DBNL ALDOA UCK2 ZNF423 RORA CHMP7 MIDEAS UHRF2 SERPINE1 LHFPL4 BLTP2 TMEM231 SEMA4B SBK1 RANBP10 PPT2 AP1B1 MAPT FBXO41 FBLIM1 SLC2A13 PITPNC1 HSPA1B SIX3 GRHPR ACSL4 WASF1 SPRY1 GRID1 NEUROD2 G6PC3 RTTN APH1A PKIA MYO18A CTNND2 B3GAT1 FOXP1 RIC8B SIPA1 NAV1 HK1 MED29 FRMD4A COPS7B SYVN1 NFE2L1 SHKBP1 JPH3 ATOH1 ARID4B CHD1 AMER1 GRIN2B FBXO10 TBC1D25 CAPN6 MYO1C MAZ TBCK RPS6KL1 SP2 USF1 MYRIP CNTD1 DDX17 GABRB1 ASCL1 DCP1A PIP4P2 SMTNL2 MGAT5B TBC1D30 PTPRM IQGAP3 CRTC1 GIGYF1 GHDC DORIP1 TMEM134 EVX2 ACTR1A LDLRAD2 CHL1 SEPTIN3 ABTB3 PPFIA1 WSCD2 SDHC TERT PHF19 CACNA2D2 ABHD4 DPYSL4 TENT5A LDHA RAB11FIP4 MTMR14 PLEKHG3 GDAP1L1 NR4A2 EVI5L TMEM97 BCL9L FRK TMED8 ATXN7L3 LCMT2 DGKH CNTNAP1 GATAD2B KLF7 FNDC8

Column: mmc4.xlsx-rno-miR-208b-3p-Ortholog_of_target_gene
Caption: Multimedia component 4
Genes (83): EYA4 NOVA1 EEF1A1 RFFL GXYLT1 ZNF428 MED7 COL4A3 ZSWIM6 RNF145 NAV2 XKR4 MYCBP MYH10 TSPAN12 TCF12 PTPDC1 LRP6 MTF2 COLQ LCOR MTMR3 PDCD4 GPBP1 PTPRG SCRN1 FZD8 SLC24A2 GJA9 PACS2 ASB7 OSBP FAM110B PPP6C SNRK CHSY3 CDKN1A VAV3 YBX1 LRCH2 MAP3K2 PTAR1 NLK RAB11A IL1RAPL1 FBXO42 SOX6 SNX2 TBC1D22B CCDC71L ZIC3 VKORC1L1 ELAVL4 TLE4 CHD9 SHISA6 QKI CELF2 AMOT TMBIM6 FNDC3A SATB1 THRA FEM1C SPNS2 SP9 UBE2V2 MED13 EIF5 CRP CELSR1 RYBP EBF1 HNRNPC RFX7 PTBP2 C6orf120 ELAVL2 STC1 REEP1 ETS1 CSNK2A2 GLYR1
